Paper: PMC8860375
Source: Rummagene, which extracts columns of genes from supplementary tables. Genes are given as human symbols even where the study used another organism, and not in the table's order.

Column: 10753_2022_Article_1647.nxml--Protein
Caption: This revealed 16 proteins that were significantly changed in serum of CD patients (Table **3**)  Differentially Expressed Inflammatory Proteins in the Serum of CD PatientsFGF-21ST1A1TNFSF14IL-6IL-8VEGFACXCL1CASP-8CSF-1GDNFuPANT-3TWEAKTRAILDNERFGF-19
Genes (12): NTF3 VEGFA FGF19 GDNF DNER IL6 CSF1 TNFSF14 CXCL1 TNFSF12 SULT1A1 TNFSF10

Column: 10753_2022_1647_MOESM6_ESM.xlsx-Only_p_0_05-Unnamed_1
Caption: MEFV expression in LP cells negatively correlated with several serum proteins (Online Resource Table **S3**)  Online Resource Table S3 Significant correlations of MEFV, NLRP3 and NLRP6 inflammasome-related gene expression to serum proteins in paired CD ileitis samples. Significant correlations (p<0.05) between expression of genes related the MEFV, NLRP3 and NLRP6 inflammasomes with serum proteins detected in CD patients are shown. Genes in (a) LP cells and (b) IECs from CD patients using paired mucosa-serum samples are shown. Gene expression is FACS-adjusted for cell composition (EpCAM+, CD45+, CD45-EpCAM-; Online Resource Fig. S1). For gene expression analysis, n=6 for LP and n=7 for IECs. For serum proteins, n=7 CD. CD patients were from Cohort 2 (Table 1) (XLSX 14 KB)
Genes (12): CD8A CCL2 CCL25 IL18 IL12B CDCP1 CCL8 TNFRSF9 S100A12 CST5 CXCL11 CD5

Column: 10753_2022_1647_MOESM5_ESM.xlsx-S2-Online_Resource_Table_S2_Gene-to-gene_correlations_between_inflammasome_sensor_and_effector_expression_in_ileum_LP_cells_and_IECsa; 10753_2022_1647_MOESM5_ESM.xlsx-S2-Unnamed_7
Caption: and IL-1β in LP cells from CD patients but not controls (Online Resource Table **S2**)  Online Resource Table S2 Gene-to-gene correlations of inflammasome sensor and downstream effector gene expression of LP and IECs cells. Correlations between gene expression of inflammasome sensors (MEFV, NLRP3, NLRP6, AIM2 and NLRP1) and effectors, indicated in the respective columns, for (a) LP and (b) IECs from controls and CD ileum are shown. Gene expression is FACS-adjusted for cell composition of EpCAM+, CD45+, CD45-EpCAM- as gated in Online Resource Fig. S1. Significant correlations (p<0.05) are highlighted in yellow. Ctr IECs n=7, CD IECs n=10, Ctr LP n=8, CD LP n=9. CD patients were from Cohort 2 (Table 1) and Controls were for CD cohort 2 (Table 2) (XLSX 14 KB)
Genes (5): AIM2 NLRP3 NLRP1 NLRP6 MEFV

Column: 10753_2022_1647_MOESM4_ESM.xlsx-a-Unnamed_1
Caption: ileum (upper rows) or colon (lower rows) among the genes examined (Online Resource Table **S1**)  Online Resource Table S1 Primers used for gene expression analyses. (a) Primers used for gene expression analysis are shown by category to indicate the function/components of each gene within the inflammasome. (b) List of the genes added to the commercial NanoString nCounter Fibrosis panel. CD patients were from Cohort 2 (Table 1) and Controls were for CD cohort 2 (Table 2) (XLSX 15 KB)
Genes (14): NLRP6 PKN1 GSDMD NOD2 CASP1 MEFV CASP5 LRRK2 CASP4 IL18 RPLP0 NLRP1 NLRP3 AIM2

Column: 10753_2022_1647_MOESM4_ESM.xlsx-b-Online_Resource_Table_S1b_Genes_added_to_the_nCounter_Fibrosis_panel
Genes (30): CCL5 LRRK2 IL17C CCL20 IL22 XCR1 PYCARD OSMR CD1C TREM1 NLRP1 PGLYRP1 TYROBP DNER RORC NOD2 BATF3 HMGB1 THBD ATG16L1 GSDMD NTF3 IL18 IL23A NLRP6 MPO TNFSF12 OSM CASP1 IL12A
